Source: Rummagene, which extracts columns of genes from supplementary tables. Genes are given as human symbols even where the study used another organism, and not in the table's order.

Genes (31): CELSR3, SEMA4G, PILRA, SLC2A3, HDAC10, PLEK2, GNA11, LGALS1, ITGB4, OSBPL6, DBNDD1, PMM1, CHADL, PIK3IP1, RHBDD3, TMED1, HSCB, TXN2, TGM1, ARSA, CYP51A1, RELT, RCN1, PYGL, PDRG1, KDELR3, SNRPD3, TFAP4, CBX7, NAT14, POLE2
Column: 10120_2023_1395_MOESM7_ESM.pdf-0-Gene_stable_ID; 10120_2023_1395_MOESM7_ESM.pdf-1-Gene_name
Caption: Supplementary file7 (PDF 909 KB)

Genes (33): CTSH, ITGB8, FERMT1, RELB, TGFB1, TSPAN12, NME4, BRMS1L, FSD1, KCTD9, FCGRT, PAG1, EPOR, CADM4, KCND1, CAV2, CINP, TG, RAB3D, EEF1A2, MEST, PLAT, ZNF205, RPA3, CORO1A, ZNF862, CYP24A1, PPP2CB, FDFT1, TBC1D17, TFPI2, PABPC1L, GLA
Column: 10120_2023_1395_MOESM7_ESM.pdf-2-ENSG00000100823; 10120_2023_1395_MOESM7_ESM.pdf-3-APEX1
Caption: Supplementary file7 (PDF 909 KB)

Genes (33): TMSB10, IL23A, INO80B, THG1L, ARHGDIB, C11orf58, SPA17, MSX2, MVK, DUSP4, CHPT1, PCDHB5, DTX4, C1orf21, TMEM109, SCNN1A, STBD1, NUDT12, WBP1, LRP11, PKD2, NDUFB3, ACTA2, PRKD3, ABTB1, ABCG2, C12orf57, CPS1, SLC8A2, FBXO5, ENO2, RNF103, MDH1
Column: 10120_2023_1395_MOESM7_ESM.pdf-4-ENSG00000106603; 10120_2023_1395_MOESM7_ESM.pdf-5-COA1
Caption: Supplementary file7 (PDF 909 KB)

Genes (33): WNK4, DNAI1, AARS2, PYCARD, C3, RAC2, BBS9, DLGAP5, AIF1L, MON1B, GJA3, NOP53, GOT2, EGR2, GPR83, TRAP1, RSRP1, METTL25, SH3TC1, SPHK2, H1-3, ZC3HAV1, NSRP1, EBPL, ACVR1C, BTN3A3, TMOD2, KLHL24, SGPP1, ZNF415, GSTM2, UNC5CL, TNFSF10
Column: 10120_2023_1395_MOESM7_ESM.pdf-6-ENSG00000121350; 10120_2023_1395_MOESM7_ESM.pdf-7-PYROXD1
Caption: Supplementary file7 (PDF 909 KB)

Genes (33): RAP1GAP2, PKDREJ, NCAPG, CHSY1, TRIM21, DNHD1, RHOBTB2, SEC14L5, PCDHAC1, CCDC62, CERS4, AOC2, KRT15, TYMP, COQ3, CYP2E1, CACNG6, PCDHGC5, FAM194C, GDF15, ALLC, DHX58, RPS16, APOE, GINS2, PLVAP, ERI1, GADD45G, SCML2, CARD10, GAMT, PCDHGA3, LRP3
Column: 10120_2023_1395_MOESM7_ESM.pdf-8-ENSG00000129173; 10120_2023_1395_MOESM7_ESM.pdf-9-E2F8
Caption: Supplementary file7 (PDF 909 KB)

Genes (32): TMEM60, CMPK2, TACO1, ANXA1, HS6ST1, SLC31A2, GPNMB, IRAK2, DPH6, PEMT, LAMC1, EDAR, ZC3H10, MACROD1, EMP1, MRAP2, HLA-F, ALPK3, NUDT15, CKAP2, TRIM47, SAA2, NTS, GDF11, TMEM243, TTC5, HINT2, MED10, PSORS1C1, CCT7, NT5E, SORL1
Column: 10120_2023_1395_MOESM7_ESM.pdf-10-ENSG00000132471; 10120_2023_1395_MOESM7_ESM.pdf-11-WBP2
Caption: Supplementary file7 (PDF 909 KB)

Genes (33): TRIP4, CASQ2, NEO1, NUAK1, RAB27B, YPEL5, LETMD1, SLC30A4, ARG2, TRAM1, RPLP1, GPR87, MNAT1, EML1, KIF11, TUBGCP3, RNF138, SLC40A1, CDH1, MESD, ZDHHC2, MSMO1, BARD1, CCND2, LIPG, BCL2L10, WIPI1, LMNB1, THSD4, LPCAT2, MOCOS, CYP2C9, SQOR
Column: 10120_2023_1395_MOESM7_ESM.pdf-12-ENSG00000137674; 10120_2023_1395_MOESM7_ESM.pdf-13-MMP20
Caption: Supplementary file7 (PDF 909 KB)

Genes (33): PRKCQ, GPC1, UBE2R2, SYP, LGALS3BP, SRBD1, PCSK2, ATP2C2, TNFRSF8, PHYH, CHD5, ZNF629, EFHD1, AP2S1, CHTF18, DDX25, VAMP8, STK17B, BIRC3, POLD3, MREG, AMMECR1, COTL1, NUBP2, GSDMD, PITPNM3, BLVRB, LHX4, NGEF, IFT46, OSBPL5, SCARF1, GINS1
Column: 10120_2023_1395_MOESM7_ESM.pdf-14-ENSG00000120162; 10120_2023_1395_MOESM7_ESM.pdf-15-MOB3B
Caption: Supplementary file7 (PDF 909 KB)

Genes (33): SEPTIN11, PIP5K1B, POLQ, GAL, UPK1B, PPAT, SLIT1, R3HCC1, RPS6KA2, ICAM1, UBXN8, FNIP2, DBF4, ZRANB3, ARRDC3, APBA1, TBC1D19, SUB1, ITGA9, MGLL, GABRP, NMU, EIF4H, CPVL, PTPN23, RAI14, DNAJC27, CENPE, ARHGAP31, DRC9, DNAH5, SQLE, TFEC
Column: 10120_2023_1395_MOESM7_ESM.pdf-16-ENSG00000090674; 10120_2023_1395_MOESM7_ESM.pdf-17-MCOLN1
Caption: Supplementary file7 (PDF 909 KB)

Genes (33): C1RL, TXNL4B, SSBP4, SECTM1, MAP1LC3B, NUF2, CDK2, NEK8, ARL8A, RAB20, ILDR2, MYZAP, BCAM, CALR3, BMAL2, SFT2D2, SLC6A3, AEBP2, PGD, ALG10, TINAGL1, CGN, KCNN3, SAT2, GEMIN7, TSPAN3, LBR, RALB, PMM2, ITGB3BP, GALNT1, MAN2C1, MALL
Column: 10120_2023_1395_MOESM7_ESM.pdf-18-ENSG00000139055; 10120_2023_1395_MOESM7_ESM.pdf-19-ERP27
Caption: Supplementary file7 (PDF 909 KB)

Genes (33): DOCK11, ZNF462, LRP12, RILPL2, SSRP1, CCNA2, VPS51, RABL3, COMMD7, ABTB3, IL18, IQGAP2, FAM120A, OTULINL, ANK3, NDUFS6, SETD7, SYBU, MPZL2, TNNT3, SLC2A12, PAOX, EI24, MMUT, HSD17B12, FREM2, TMEM263, SLC26A7, CORIN, PLBD2, SKP2, COMMD10, PIH1D2
Column: 10120_2023_1395_MOESM7_ESM.pdf-20-ENSG00000144452; 10120_2023_1395_MOESM7_ESM.pdf-21-ABCA12
Caption: Supplementary file7 (PDF 909 KB)

Genes (32): NUP205, CXXC1, ACSL1, TNFSF4, RIOK2, CLMB, FARSB, CYP2C18, AMN1, EPS8, HDIP1, DDAH1, KANSL1L, MGAT5, CGNL1, GLT1D1, ZDHHC11, HGD, GDPD1, SPC25, TMEM163, FBXO36, UBASH3B, ANKRD44, EPG5, PARP8, ITGA1, PIP4P2, WASHC2A, JAZF1, ANKH, ABCC3
Column: 10120_2023_1395_MOESM7_ESM.pdf-22-ENSG00000151229; 10120_2023_1395_MOESM7_ESM.pdf-23-SLC2A13
Caption: Supplementary file7 (PDF 909 KB)

Genes (33): TYSND1, ATP5MF, HK2, CPNE2, PCDHA13, MDP1, FAM161B, P3H3, SLC26A2, SPATA2, LY6K, CPSF4, FZD1, TIMP4, CLEC18A, PDE11A, BUB1B, MYO1E, ANK1, PCDHAC2, GNAQ, TLCD1, NAAA, PDE9A, PDPR, UROC1, NTAQ1, CD109, SPON2, DCK, CBR3, DEPTOR, GOLGA6A
Column: 10120_2023_1395_MOESM7_ESM.pdf-24-ENSG00000155622; 10120_2023_1395_MOESM7_ESM.pdf-25-XAGE2
Caption: Supplementary file7 (PDF 909 KB)

Genes (33): INHBB, PEX13, THOC7, NDUFS4, PRSS12, S100P, C1orf115, THAP8, ITGA5, GNPDA2, HMGB2, SLC25A34, ALPG, CDS1, VSNL1, CHAC2, LSM6, MAD2L1, ANKRD36C, NXF1, KLF15, NCSTN, CYGB, DISP3, H2AZ1, MST1R, DCLK2, ADAD1, TNFSF12-TNFSF13, NIPAL1, BSN, ZNF585A, FGF11
Column: 10120_2023_1395_MOESM7_ESM.pdf-26-ENSG00000160932; 10120_2023_1395_MOESM7_ESM.pdf-27-LY6E
Caption: Supplementary file7 (PDF 909 KB)

Genes (32): LEO1, MELK, PACSIN3, STEAP1, ZNF22, MYO1A, SMCO4, LARP6, NFIL3, CFL2, ARF6, A2ML1, CYB5R2, AQP3, RELL2, LRR1, TMUB1, SYTL5, TPP1, MYORG, CIAO2A, STOX1, NOS3, TCP11L2, TMEM184A, PIWIL4, TMEM65, IKBIP, SLC9A5, ALDH1A1, PLK1, SPRED1
Column: 10120_2023_1395_MOESM7_ESM.pdf-28-ENSG00000164484; 10120_2023_1395_MOESM7_ESM.pdf-29-TMEM200A
Caption: Supplementary file7 (PDF 909 KB)

Genes (33): SHCBP1, ING2, KREMEN2, FN3K, SLC22A11, NUDT21, PCSK9, ZNF561, LY6D, SCAMP3, CKAP2L, RAB24, GAA, RCOR2, SLC39A4, KYAT1, AXL, METTL26, POP7, CDC42EP5, MRC2, FOS, ZNF560, COL6A2, ATP6V1G2, H2AC8, SLC43A2, GPRC5B, CTRB2, SHLD1, ELOVL6, PBK, GPR37
Column: 10120_2023_1395_MOESM7_ESM.pdf-30-ENSG00000166924; 10120_2023_1395_MOESM7_ESM.pdf-31-NYAP1
Caption: Supplementary file7 (PDF 909 KB)

Genes (33): QARS1, TMEM37, ARL6IP1, ASL, SNX7, C1GALT1C1, ATP5ME, TSPAN5, STX8, MBOAT2, DUS1L, PCDHGC4, TMEM154, CHST14, KLF11, RRM2, LAMB2, ISG20, LRG1, MINAR1, CDKN2A, FAM171B, CDCA7, H1-4, PARM1, HES4, ZNF692, DTYMK, RAC3, PCDHA10, PEX6, CXCR6, ADORA2B
Column: 10120_2023_1395_MOESM7_ESM.pdf-32-ENSG00000196357; 10120_2023_1395_MOESM7_ESM.pdf-33-ZNF565
Caption: Supplementary file7 (PDF 909 KB)

Genes (33): AOC3, EGFL7, LRFN4, PPARGC1B, CYP2S1, CYP2W1, EFEMP2, HPSE, TIGD3, RNASEH2C, UGT8, THOP1, TLCD3A, APOBEC3F, PCDHGC3, SLC19A1, ARL10, PRDM2, CSRP2, ALG10B, XCR1, RND1, KLHL3, CCNE2, MRPL48, YWHAG, CDKL2, HSPA6, FAM241A, RASGRP1, PSMC5, TERT, ABLIM3
Column: 10120_2023_1395_MOESM7_ESM.pdf-34-ENSG00000169435; 10120_2023_1395_MOESM7_ESM.pdf-35-RASSF6
Caption: Supplementary file7 (PDF 909 KB)

Genes (32): PDIA5, ST8SIA5, EDC3, PLEKHF2, TMEM25, STAT2, AQP11, POC1B, DNAH7, SNX31, VAMP2, TMEM94, NAGPA, ARPC2, YPEL2, SAMD12, OR2A4, FZD2, MRPL46, SKA3, MRPL1, PLXDC1, UCP3, DHRS4, RMI2, FAM20C, CPT1B, SLC12A4, ARL6IP4, ARHGAP45, CLK4, CST6
Column: 10120_2023_1395_MOESM7_ESM.pdf-36-ENSG00000196642; 10120_2023_1395_MOESM7_ESM.pdf-37-RABL6
Caption: Supplementary file7 (PDF 909 KB)

Genes (30): CABP1, NRIP1, TRIM25, CERS5, GINS3, PXMP2, PSG11, CPNE7, PKD2L1, PRR15, F2R, MEOX1, MOB3C, SHISA2, ZNF479, CLSPN, ANKRD23, ZNF572, EML4, TACC1, PMAIP1, SIX5, LYPLA1, ETV4, BOK, FJX1, BIN1, CYC1, PER1, ZBED2
Column: 10120_2023_1395_MOESM7_ESM.pdf-38-ENSG00000115694; 10120_2023_1395_MOESM7_ESM.pdf-39-STK25
Caption: Supplementary file7 (PDF 909 KB)

Genes (31): ACBD4, HSF5, UACA, RNF227, P2RY11, DIAPH2, ATG16L2, ZNF491, TYMS, PLXND1, RUVBL1, HSD17B6, POGLUT3, E2F7, MRPS33, ROGDI, WDR97, FKBP10, MAP4K4, SNRNP200, NAP1L5, HIGD1A, CDC25C, MTURN, MBOAT1, PIPOX, RNF144A, NUPR1, COL12A1, ZNF335, STXBP6
Column: 10120_2023_1395_MOESM7_ESM.pdf-40-ENSG00000176595; 10120_2023_1395_MOESM7_ESM.pdf-41-KBTBD11
Caption: Supplementary file7 (PDF 909 KB)

Genes (33): HMGCS1, ITM2C, GALR2, COL4A5, PTPRCAP, UBALD2, KRT81, NR2F1, ZNF579, PHF7, BBX, KIF15, CHMP6, ZNF92, OAF, CCDC34, BOLA3, HMGB3, DNMT3B, MIF4GD, NFKBIZ, SPNS2, CLVS1, HEXD, PSD3, DCBLD2, ADI1, FES, VIPR1, PORCN, LMNB2, CLGN, HCAR2
Column: 10120_2023_1395_MOESM7_ESM.pdf-42-ENSG00000130299; 10120_2023_1395_MOESM7_ESM.pdf-43-GTPBP3
Caption: Supplementary file7 (PDF 909 KB)

Genes (32): CYB5D1, TLCD2, H1-5, KRT6A, C2CD4C, RAB28, SNN, MRTO4, ADSS1, CIMAP1B, JAG2, PLA2G6, RPH3AL, MAPK8IP2, B4GALNT4, CDCA2, SYNDIG1L, CYP2U1, MX2, LPAR5, BACE2, KRT7, BEST3, H3C13, HEXIM1, MRPL54, LYG2, H2AC21, SELENOF, H2AC20, GLRX5, ADAP2
Column: 10120_2023_1395_MOESM7_ESM.pdf-44-ENSG00000182809; 10120_2023_1395_MOESM7_ESM.pdf-45-CRIP2
Caption: Supplementary file7 (PDF 909 KB)

Genes (33): TUBA1B, ANKRD45, C2orf76, RORA, DHRSX, APOBEC3B, ABHD17B, ANKRD46, DCUN1D4, H1-10, UBL4B, MYO18B, CCDC73, PCLO, PNRC1, CCDC87, PDE2A, BTLA, C2CD3, IFTAP, TPH2, RSBN1L, RASA3, OVOL1, ACAA1, SOWAHB, CASP9, POU6F1, H2AC14, FMNL3, DHRS4L2, EGFL8, MRPL40
Column: 10120_2023_1395_MOESM7_ESM.pdf-46-ENSG00000182704; 10120_2023_1395_MOESM7_ESM.pdf-47-TSKU
Caption: Supplementary file7 (PDF 909 KB)

Genes (33): ACP3, DXO, H2BC11, ASAP3, MAOA, TNFSF13, SFN, ADORA2A, FBLL1, SDC3, PTGES2, SLC25A15, CSRP1, SLPI, ATP9A, SATB1, C1QTNF6, DOK7, GALNT15, DUSP15, YPEL1, TSPO, ARL4C, DPYSL4, NCCRP1, KPTN, MTSS2, TAS1R3, USP1, KLK5, NR4A2, KSR2, MAPK15
Column: 10120_2023_1395_MOESM7_ESM.pdf-48-ENSG00000170779; 10120_2023_1395_MOESM7_ESM.pdf-49-CDCA4
Caption: Supplementary file7 (PDF 909 KB)

Genes (32): FERMT2, DUSP9, CLDN4, PPA2, B4GALNT1, PTAR1, TSPOAP1, RPS21, H2AC7, FYB2, TMPPE, UBE3B, ALDH3B1, KLRG2, H1-0, PDE4D, SYDE1, CRYZ, FLRT3, H1-2, ZSCAN31, JPH1, ZMAT5, COL11A2, MAP2K3, MYB, SOX12, HMGB1, FAM25A, INSIG1, PTGES, KCNJ14
Column: 10120_2023_1395_MOESM7_ESM.pdf-50-ENSG00000125170; 10120_2023_1395_MOESM7_ESM.pdf-51-DOK4
Caption: Supplementary file7 (PDF 909 KB)

Genes (33): OSTF1, ASIC3, ZFAND4, C5AR1, ZNF546, TNNI3, NAV2, KRTAP1-3, DDIT3, RCBTB2, CREB1, FBXO2, LTB4R, H4C11, TH, ZNF607, SRGAP1, PDE5A, GALNT14, OGG1, LRRC15, SCEL, NXPH4, TAP1, SVIP, COLEC11, CYTH3, MAP3K14, NDRG3, FADS1, THBS4, KLC4, BIRC5
Column: 10120_2023_1395_MOESM7_ESM.pdf-52-ENSG00000188277; 10120_2023_1395_MOESM7_ESM.pdf-53-C15orf62
Caption: Supplementary file7 (PDF 909 KB)

Genes (32): DPF1, PXK, RBPJ, H2BC7, BTN2A2, SPRED2, CFAP70, ERCC6, BICD2, BDNF, COX7B2, SLC39A8, PDLIM7, RANGAP1, GPR160, ACBD7, MEGF6, SAA1, PLS3, VANGL1, NDUFA5, CACNA2D1, CCDC69, FAM149A, ADAMTS13, MYOM1, COL27A1, MBD6, MORC4, DHCR7, PITPNM1, GTF2E2
Column: 10120_2023_1395_MOESM7_ESM.pdf-54-ENSG00000131620
Caption: Supplementary file7 (PDF 909 KB)

Genes (33): SAA1, H2BC7, GTF2E2, PXK, SLC39A8, COL27A1, VANGL1, ACBD7, FAM149A, BDNF, CACNA2D1, DPF1, CCDC69, COX7B2, BICD2, ERCC6, BTN2A2, RBPJ, ADAMTS13, NDUFA5, MBD6, RANGAP1, MYOM1, MORC4, PDLIM7, GPR160, PLS3, SPRED2, DHCR7, PITPNM1, NPEPL1, CFAP70, MEGF6
Column: 10120_2023_1395_MOESM7_ESM.pdf-55-ANO1
Caption: Supplementary file7 (PDF 909 KB)

Genes (32): GDA, ATL1, EPHA2, PRODH, APBB3, IGF2R, ZNF707, EPHB4, TMCC2, CFAP43, CREB5, TLL2, MCTP2, SCRIB, ICA1L, AIG1, H2AC13, FUT4, CALM1, VPS13B, PWWP3B, RAD23B, BCL11B, SERPINH1, TMA16, FKTN, TBC1D8B, ACSL3, NAT9, DMTN, DMAC1, GMFB
Column: 10120_2023_1395_MOESM7_ESM.pdf-56-ENSG00000197903; 10120_2023_1395_MOESM7_ESM.pdf-57-H2BC12
Caption: Supplementary file7 (PDF 909 KB)

Genes (33): FAM114A1, NLRC3, TRPM6, ANKRD53, MANEA, PHF2, FGF17, RASSF1, CD2AP, WDR72, ZNF528, SIRPA, EIF2B3, LRRC61, NCOA6, ZSWIM5, SDCBP2, COL20A1, MYPN, ACADSB, H3C12, VKORC1L1, H2AC17, DCLK1, ZMYM1, DPP4, STYXL1, ZNF763, RPE, MAP1LC3A, ELAVL3, SPOCD1, MYOF
Column: 10120_2023_1395_MOESM7_ESM.pdf-58-ENSG00000185666; 10120_2023_1395_MOESM7_ESM.pdf-59-SYN3
Caption: Supplementary file7 (PDF 909 KB)

Genes (22): ARMCX6, CALD1, MFAP3L, COLGALT2, SMC5, TIFA, SPRYD7, IQGAP3, KIF21A, ABHD14B, XAF1, IPO9, ZNF318, HPS1, E2F2, PPP1R14C, COL6A1, GSTM3, L3MBTL3, CPZ, ARHGAP11A, ZFP2
Column: 10120_2023_1395_MOESM7_ESM.pdf-60-ENSG00000165804; 10120_2023_1395_MOESM7_ESM.pdf-61-ZNF219
Caption: Supplementary file7 (PDF 909 KB)

Genes (30): MTARC1, PTGS2, RALGPS2, KMO, UST, DUSP12, PROX1, CATSPERE, RHOU, NUCKS1, SLC22A1, ATF6, SLC30A1, RNF2, HIVEP2, DRC8, NIBAN1, SWT1, KISS1, NSL1, ENAH, RRP15, UFC1, EPM2A, ETNK2, ULBP3, PLA2G4A, KIF14, PLXNA2, ASPM
Column: 10120_2023_1395_MOESM7_ESM.pdf-62-ENSG00000201793; 10120_2023_1395_MOESM7_ESM.pdf-63-RN7SKP9
Caption: Supplementary file7 (PDF 909 KB)

Genes (32): S100A9, S100A16, H2BC18, DDO, GPATCH4, H3C14, NES, MPP1, MAB21L3, SNAPIN, WNT2B, MRPL9, CRTC2, SEMA6C, H2AC18, THBS3, MAN1A1, SYT11, S100A6, EEF1AKMT2, SH3PXD2A, CREB3L4, KHDC4, SLC16A10, TACC2, GBA1, SMPDL3A, H2BC21, TSPAN2, SLC16A4, TENT5C, MLLT11
Column: 10120_2023_1395_MOESM7_ESM.pdf-64-ENSG00000158793; 10120_2023_1395_MOESM7_ESM.pdf-65-NIT1
Caption: Supplementary file7 (PDF 909 KB)

Genes (32): EEIG2, STMN3, MAGEA3, NTSR1, ALG14, GABRA3, MCOLN2, SCD, POLL, GOLGA7B, CNNM2, COL11A1, TMED5, GSTM4, MYO6, MCOLN3, TYW3, CNN3, PSRC1, ELOVL3, FBXL15, DIPK1A, ZNF512B, DPYD, MBNL3, OGFRL1, AVPI1, AS3MT, AMIGO1, HS2ST1, L1CAM, PRMT6
Column: 10120_2023_1395_MOESM7_ESM.pdf-66-ENSG00000214357; 10120_2023_1395_MOESM7_ESM.pdf-67-NEURL1B
Caption: Supplementary file7 (PDF 909 KB)

Genes (33): PGM1, JPH2, CCND3, CCDC24, CYP2C19, TTC4, NDC1, POLR3A, SVBP, OCRL, DMAP1, GNG12, DHCR24, PLCE1, C8G, RADX, DIPK1B, AGPAT2, VAV2, GNAS, ENTPD1, NCS1, TCEAL1, KANK4, SLC29A1, DRC5, SLC2A6, GSTA4, SORBS1, TESK2, HOOK1, SMARCA1, ATG4A
Column: 10120_2023_1395_MOESM7_ESM.pdf-68-ENSG00000116761; 10120_2023_1395_MOESM7_ESM.pdf-69-CTH
Caption: Supplementary file7 (PDF 909 KB)

Genes (33): PRPF4, CNR2, ZWINT, SPOCK2, SGPL1, OLFML2A, UGCG, INIP, PTBP3, NIBAN2, DNAJC25-GNG10, CDCA8, PIM1, TMEM38B, TMEM198, LPIN3, ADGRB2, CSGALNACT2, SERINC2, SLC31A1, ARHGAP40, GNG10, FAM241B, TNFSF15, SGK2, PALM2AKAP2, TMEM245, ZFP37, HDAC8, ZNF76, TRAF1, SUSD1, EPHB2
Column: 10120_2023_1395_MOESM7_ESM.pdf-70-ENSG00000116954; 10120_2023_1395_MOESM7_ESM.pdf-71-RRAGC
Caption: Supplementary file7 (PDF 909 KB)

Genes (33): ZC4H2, ZBTB12, NEU1, MRPL50, TMEM51, ZNF367, TSPYL2, GRTP1, POFUT1, CAMK2N1, SUSD3, NINJ1, HSD17B3, TFDP1, FAM120C, UBR4, BAMBI, EFHD2, HLA-DMA, SLC71A2, SYK, NRP1, NALF1, FBLIM1, LY6G5B, RRAGB, GALNT12, ZNF341, VWA7, HSPA1L, PSMB9, AUH, ABHD13
Column: 10120_2023_1395_MOESM7_ESM.pdf-72-ENSG00000165029; 10120_2023_1395_MOESM7_ESM.pdf-73-ABCA1
Caption: Supplementary file7 (PDF 909 KB)

Genes (32): SLC39A12, PSAT1, MZT1, BTN3A2, RASEF, CEP68, RNF207, DDR1, WDR45, CKAP4, IGFL2, ST8SIA6, KLHL21, H4C3, TMEM236, GPR153, ID1, GCNT1, ZFAT, ERRFI1, DLG2, HES2, H2BC10, H2BC5, UQCC3, SPRY2, TJP2, H4C8, H2AC12, BEST1, H2BC13, C9orf40
Column: 10120_2023_1395_MOESM7_ESM.pdf-74-ENSG00000151287; 10120_2023_1395_MOESM7_ESM.pdf-75-TEX30
Caption: Supplementary file7 (PDF 909 KB)

Genes (32): NEDD9, SCNN1D, XK, N4BP2L1, CCDC85C, CYP1A1, NRCAM, CDK14, SOWAHA, ZNF768, OPTN, LRP4, PLEKHN1, KIAA0319, PLCH2, RASSF2, SLC35B4, RGCC, PODXL, ARHGEF39, CNGA4, LGR4, GABRD, SPIRE2, TMEM170B, ZFC3H1, RFC3, PEX16, LHFPL6, ARHGAP44, STEAP4, TRIM6
Column: 10120_2023_1395_MOESM7_ESM.pdf-76-ENSG00000111802; 10120_2023_1395_MOESM7_ESM.pdf-77-TDP2
Caption: Supplementary file7 (PDF 909 KB)

Genes (27): GJB2, GREB1, SERPINB9, GTPBP8, MTMR6, NRSN2, NEK11, FSCN1, NPC1L1, WWC3, PGM2, ARHGAP28, ADAMTS6, PGCKA1, IRF4, ASMTL, HGFAC, NYNRIN, PDE4A, ATP8A1, SNPH, PRPS2, CYRIA, VILL, MANSC4, CEP152, SRXN1
Column: 10120_2023_1395_MOESM7_ESM.pdf-78-ENSG00000196139; 10120_2023_1395_MOESM7_ESM.pdf-79-AKR1C3
Caption: Supplementary file7 (PDF 909 KB)

Genes (27): NR1H4, LYST, PIP5KL1, CCDC154, TFPT, CCDC88C, LENEP, MYO1B, ECT2, LAMA1, ETS1, MROH2A, DENND5B, SMTNL2, TAGLN, FXYD5, GNG4, DCP2, MB21D2, IQCN, ALPP, BORA, SQSTM1, COX16, MAB21L4, LAD1, DNAH17
Column: 10120_2023_1395_MOESM7_ESM.pdf-80-ENSG00000207501
Caption: Supplementary file7 (PDF 909 KB)

Genes (28): LENEP, ECT2, DNAH17, NR1H4, DENND5B, COX16, PIP5KL1, MYO1B, TFPT, CCDC88C, GNG4, SMTNL2, LAMA1, FXYD5, DCP2, LYST, KLHL23, CCDC154, SQSTM1, ALPP, IQCN, TAGLN, MB21D2, MROH2A, ETS1, MAB21L4, LAD1, BORA
Column: 10120_2023_1395_MOESM7_ESM.pdf-81-RNVU1-14
Caption: Supplementary file7 (PDF 909 KB)

Genes (31): SUCLG1, PPP3CA, P2RY2, KRT80, ZNF385A, OSGIN1, MIEN1, CEMIP, IL36RN, PCDHGA2, ATP5MC1, TSGA10, KIF7, PABIR1, ARHGAP9, AKAP5, DBN1, SEPTIN6, SLC4A5, STK26, LRRIQ1, MT1X, SPOCK1, MRPL19, NR2F2, FBXO8, CCDC142, HYDIN, MCUB, PRC1, ERGIC1
Column: 10120_2023_1395_MOESM7_ESM.pdf-82-ENSG00000239672; 10120_2023_1395_MOESM7_ESM.pdf-83-NME1
Caption: Supplementary file7 (PDF 909 KB)

Genes (31): CLDN3, IL4R, FBXW10B, ZNF143, CENPK, PGM5, NUDT19, VAMP1, AP1S3, CARD11, SPP1, PRKAA1, PANX2, PAQR5, MSANTD3, SLC16A9, RGS19, CHLSN, ARB2A, ARHGAP24, STRA6, LBH, CPLX3, BTC, AREG, ZNFX1, COCH, CYP19A1, CCNF, H2BC4, SLC29A4
Column: 10120_2023_1395_MOESM7_ESM.pdf-84-ENSG00000107738; 10120_2023_1395_MOESM7_ESM.pdf-85-VSIR
Caption: Supplementary file7 (PDF 909 KB)

Genes (29): YBEY, MRPL23, YPEL3, PGBD4, FRMD4B, GYG2, SH3KBP1, WEE2, MYCBP, TMPRSS12, SMIM30, SOCS6, PCDHGB7, CAPN3, SLC26A1, COL8A2, ABCG1, C19orf38, PCDHA12, MUC16, CCDC40, PCDHA11, MRPS34, APOL1, EVPLL, CFAP53, PCDHGA8, CX3CR1, SPTLC3
Column: 10120_2023_1395_MOESM7_ESM.pdf-86-ENSG00000123243; 10120_2023_1395_MOESM7_ESM.pdf-87-ITIH5
Caption: Supplementary file7 (PDF 909 KB)

Genes (29): TCHP, ELFN2, PNPLA7, KCTD6, H3C15, MASP2, SDK1, PDE7A, ANTXR2, GABRR2, MMACHC, GAREM2, PRAME, CEP162, EFCAB8, RSPH10B2, SMCR8, AKAP12, DIAPH3, CACNA1I, DQX1, RSPH10B, TPM1, KIF17, GGT1, HERC3, ZDHHC20, ZGLP1, TXNRD2
Column: 10120_2023_1395_MOESM7_ESM.pdf-88-ENSG00000132535; 10120_2023_1395_MOESM7_ESM.pdf-89-DLG4
Caption: Supplementary file7 (PDF 909 KB)

Genes (24): DAPK1, HIPK2, PSTPIP2, IGF2, PHTF2, ADGRA2, DNAH11, SAPCD2, UBE2E3, MYO7A, HIC2, C1D, C2orf78, NEMP2, PGGHG, IL1R1, RNF43, APOBEC3G, IFITM1, CATSPERG, TIGD1, CBFB, SLC23A3, ADAM22
Column: 10120_2023_1395_MOESM7_ESM.pdf-90-ENSG00000219891; 10120_2023_1395_MOESM7_ESM.pdf-91-ZSCAN12P1transcribed
Caption: Supplementary file7 (PDF 909 KB)

Genes (18): CDK6, KIAA0040, DNAH1, PTPRJ, RNPC3, ADM5, FAM156B, NTF3, ENDOU, FRMD5, AFAP1, IFRD2, SEMA4D, CMSS1, ANKRD36, ZNF880, AK9, LAMA2
Column: 10120_2023_1395_MOESM7_ESM.pdf-92-ENSG00000227210; 10120_2023_1395_MOESM7_ESM.pdf-93-WDR35-DT
Caption: Supplementary file7 (PDF 909 KB)

Genes (14): SESTD1, KBTBD4, EEF2KMT, EZH1, WNK2, SIGLEC6, SCAMP5, SLC2A14, PGAP6, CYB561D2, EIF4E3, ITPRID2, PLEKHM1, C4A
Column: 10120_2023_1395_MOESM7_ESM.pdf-95-COPG2
Caption: Supplementary file7 (PDF 909 KB)

Genes (20): CATSPERT, TNIK, IKZF2, TMPRSS4, CCDC88A, TMEM107, ZNF619, AMOTL1, ZNF778, HCAR1, MTMR11, GPR137, DOCK8, DIXDC1, TC2N, MXD3, ZNF534, C4B, PAM, ATXN1
Column: 10120_2023_1395_MOESM7_ESM.pdf-96-ENSG00000122591; 10120_2023_1395_MOESM7_ESM.pdf-97-FAM126A
Caption: Supplementary file7 (PDF 909 KB)

Genes (22): MTMR1, ERAP1, KDM6B, SLC48A1, ERVH48-1, DNAJB14, CKMT1B, IL11RA, HAUS3, CSAD, NLE1, C12orf75, PRRT4, RPEL1, SCHIP1, FNBP1, CMYA5, PAQR8, GOLGA8N, PQBP1, SPATA31H1, FZR1
Column: 10120_2023_1395_MOESM7_ESM.pdf-98-ENSG00000160360; 10120_2023_1395_MOESM7_ESM.pdf-99-GPSM1
Caption: Supplementary file7 (PDF 909 KB)

Genes (17): MMP24OS, PPP1R3E, MXRA7, SLC4A8, VWA5A, RELL1, GAS2, WEE1, TAF6, EIF4E, KIF5A, MEN1, STRC, CTU2, TMEM132A, MARCHF8, NEURL3
Column: 10120_2023_1395_MOESM7_ESM.pdf-100-ENSG00000235703; 10120_2023_1395_MOESM7_ESM.pdf-101-EOLA2-DT
Caption: Supplementary file7 (PDF 909 KB)

Genes (19): CACNA2D3, CPA5, NSUN4, TMED7, MGAM2, SMIM29, NCEH1, ARL6, MYO16, RNF112, ARMCX3, XTBD1, GOLIM4, IFT56, TBC1D2, HELZ2, PTPRG, PEX5L, ANP32A
Column: 10120_2023_1395_MOESM7_ESM.pdf-102-ENSG00000198682; 10120_2023_1395_MOESM7_ESM.pdf-103-PAPSS2
Caption: Supplementary file7 (PDF 909 KB)

Genes (17): CUTA, SPCS3, SLBP, IVD, FSBP, PDGFC, NECTIN3, ONECUT2, RXRA, RNF182, PDK2, CLIC3, SLC7A2, FXN, ORAI2, LIMCH1, CEBPA
Column: 10120_2023_1395_MOESM7_ESM.pdf-104-ENSG00000154721; 10120_2023_1395_MOESM7_ESM.pdf-105-JAM2
Caption: Supplementary file7 (PDF 909 KB)

Genes (20): DOK3, PCDHA1, ZNF608, TUSC3, MAML3, ETFDH, ATPSCKMT, KCTD16, SH3TC2, GSTCD, MYO10, ZCCHC10, FRAS1, ZDHHC11B, RGMB, TNFAIP8, MACROH2A1, TMEM33, CCSER1, MCTP1
Column: 10120_2023_1395_MOESM7_ESM.pdf-106-ENSG00000249359
Caption: Supplementary file7 (PDF 909 KB)

Genes (21): FRAS1, GSTCD, SH3TC2, TNFAIP8, ETFDH, MACROH2A1, KCTD16, RGMB, TMEM33, ZDHHC11B, PCDHA1, HERC3, MYO10, ATPSCKMT, MAML3, ZNF608, MCTP1, DOK3, CCSER1, TUSC3, ZCCHC10
Column: 10120_2023_1395_MOESM7_ESM.pdf-107--
Caption: Supplementary file7 (PDF 909 KB)

Genes (24): AGBL2, PIK3R1, IL32, ZNF454, EIF5AL1, PCDHGA6, DENND3, SAA2-SAA4, PPP1R2B, GUCY1A2, SAAL1, ANGPT1, PKD1L2, PCDHA2, PCDHGA1, PCDHGA7, FBXO41, FBXO32, PCDHA7, CLDN23, PCDHA3, PCDHGB4, TPD52, TCEA1
Column: 10120_2023_1395_MOESM7_ESM.pdf-108-ENSG00000213763; 10120_2023_1395_MOESM7_ESM.pdf-109-ACTBP2pro
Caption: Supplementary file7 (PDF 909 KB)

Genes (18): MEX3A, CDON, MCF2L, PCDHA6, NIN, PCDHA9, ARMH1, RIMKLB, PLEKHA7, H2AX, GLB1L2, CSKMT, PCDHA8, RAB15, PCDHA5, PCDHA4, FAM227A, FZD4
Column: 10120_2023_1395_MOESM7_ESM.pdf-110-ENSG00000179950; 10120_2023_1395_MOESM7_ESM.pdf-111-PUF60
Caption: Supplementary file7 (PDF 909 KB)

Genes (19): CHD4, H2BC8, TIAM1, ZNF606, SELPLG, CPM, POLG2, FAM222A, PTK6, AVIL, CALCOCO1, PRKAR1B, EVI5L, CMKLR1, PIK3C2G, RASAL1, H4C16, CDCA3, PCYT2
Column: 10120_2023_1395_MOESM7_ESM.pdf-112-ENSG00000256632
Caption: Supplementary file7 (PDF 909 KB)

Genes (18): H2BC8, PIK3C2G, SELPLG, AVIL, TIAM1, FAM222A, CPM, ZNF606, CMKLR1, PRKAR1B, RASAL1, CDCA3, CHD4, CALCOCO1, EVI5L, PCYT2, PTK6, POLG2
Column: 10120_2023_1395_MOESM7_ESM.pdf-113--
Caption: Supplementary file7 (PDF 909 KB)

Genes (20): MEIS3, NUSAP1, PECAM1, VTI1B, NME1-NME2, RASGRF1, EML5, MINDY2, NDRG2, MC1R, ATP10A, GOLGA8Q, DPF3, PIF1, ADGRG1, FPGT-TNNI3K, TENT4B, ZFYVE1, MAP1LC3B2, TMPO
Column: 10120_2023_1395_MOESM7_ESM.pdf-114-ENSG00000139865
Caption: Supplementary file7 (PDF 909 KB)

Genes (22): MEIS3, MAP1LC3B2, FPGT-TNNI3K, EML5, ADGRG1, TENT4B, ZFYVE1, TMPO, MC1R, PIF1, ATP10A, DPF3, BUB1B-PAK6, GOLGA8Q, RASGRF1, VTI1B, PAK6, PECAM1, MINDY2, NDRG2, NUSAP1, NME1-NME2
Column: 10120_2023_1395_MOESM7_ESM.pdf-115-TTC6
Caption: Supplementary file7 (PDF 909 KB)

Genes (12): MLST8, BOP1, NLRP1, CMTM3, TAF1C, SLC6A2, HAS3, MRC1, PCDHGA4, TRPV1, PIMREG, METRN
Column: 10120_2023_1395_MOESM7_ESM.pdf-117-SMG1P7transcribed
Caption: Supplementary file7 (PDF 909 KB)

Genes (17): ZNF221, HSD17B1, CPT1C, ZSWIM4, SEMA6B, MAP2K6, ZNF358, TNNT1, SARM1, GJC1, MAGIX, CCDC68, TEAD2, SPC24, CAPS, ZBTB7C, ZNF114
Column: 10120_2023_1395_MOESM7_ESM.pdf-120-ENSG00000143401; 10120_2023_1395_MOESM7_ESM.pdf-121-ANP32E
Caption: Supplementary file7 (PDF 909 KB)

Genes (11): ANKRD34A, ZSWIM8, TIGD2, PLA2G4C, NXF2B, LAMTOR5, PHLDB1, H2AC19, ADAM21, FBN3, SH3D19
Column: 10120_2023_1395_MOESM7_ESM.pdf-123--
Caption: Supplementary file7 (PDF 909 KB)

Genes (12): IFI27, SLC46A1, TSPAN10, LENG9, RSRC1, NEK3, REC8, BHLHA15, CYP4F8, SYTL3, SRRM3, POLD2
Column: 10120_2023_1395_MOESM7_ESM.pdf-125-ACYP2
Caption: Supplementary file7 (PDF 909 KB)

Paper: PMC10361908 (part 1 of 3)
